Gene lists read by software from the paper's tables and supplementary files (Rummagene). Names were converted to human gene symbols, whatever the organism studied; row order is not kept.

Genes (13): ATM COL7A1 DHODH FBP1 GAA GJB2 HFE MEFV PAH PMS2 PROC SDHB SLC26A2
Column: v1.xml-Table_1-Gene_Names

Genes (7): ADIPOQ ADRB2 ATM FANCD2 IL1B NPAS3 PRKAG3
Column: v1.xml-Table_2-Gene

Paper: PMC3753045
